Paper: PMC7934853 (part 2 of 2)
Gene lists read by software from the paper's tables and supplementary files (Rummagene). Names were converted to human gene symbols, whatever the organism studied; row order is not kept.

Column: jciinsight-6-141851-s210.xlsx-Beta3-Unnamed_0
Caption: Supplemental Table 2
Genes (284): GATD3, MT2A, SRI, CCDC32, RAB4B, RPS28, PPP6R2, GAPDH, PIAS4, MLF2, PI4KB, PHF20L1, GNB2, SUGP1, CDKN1C, PHF3, KDELR1, SUMO3, BTG2, CASP6, TTC17, OFD1, UCHL5, GNG4, NAA10, PSIP1, GABARAPL1, MTREX, RBM17, POLR2I, SCAPER, SPEN, RPLP2, DNAJB9, RPS27, VMP1, RPS23, CTSA, SF3B6, CCDC186, WBP11, ANKRD36, EEF1A1, PCSK1, POLR2J3, THUMPD2, LRP11, PSMD2, NEMF, PSMD6, DKC1, VTI1B, PPP2R5E, VKORC1, RCN1, P2RX4, DHX29, VEGFA, XBP1, R3HCC1L, ATG10, RAD50, MT1E, SRP14, PRG4, IARS1, CD81, FBXL4, AIP, ANTKMT, TMEM208, PSMC2, PAK3, EXOSC4, ACTR10, CCNL1, ZNF146, CSNK2A2, BTF3, RARS1, RORC, TNFRSF12A, RIC3, CCDC12, SHISAL2B, EIF1B, PTS, TMEM14A, PSMB3, G0S2, ABCE1, GOLGB1, SLC7A2, RPS20, SURF6, PCSK2, PDXDC1, CFAP298, MT1X, CHD2, DNAJA1, MRPL16, TMEM141, MICOS10, IGFBP3, SYNCRIP, SINHCAF, PAK1IP1, C19orf53, RABGGTA, RCAN3, DNAL1, NDUFA8, CLPTM1L, GCG, CD55, NDUFS6, TXN, NUDT14, SETX, UBR4, FBXO21, RTL8C, NME3, CFAP36, REG1A, CDK11A, UQCC5, UPF2, DNAJB6, CD2AP, ALAS1, ZNF639, ETNK1, NPY, TTC3, AGO3, RIOK1, PPP6C, TMEM181, RBBP8, NAPA, ZZEF1, NPDC1, TLN1, HIF1A, USP11, TFG, FRA10AC1, HSPA5, DEGS1, RNASEH2C, FLNB, GOLT1B, RGS16, VCL, LONRF2, SERPINA1, CHTOP, TSG101, MBNL2, TMEM80, CHID1, RBM23, FUNDC2, ATP5IF1, TIPIN, WASF2, ASPH, SDHB, PSMC1, JADE2, ZMYND8, COX7C, RAB30, RBP4, MPHOSPH8, RPL7L1, HMGN2, HM13, PAF1, CSTB, CUL2, DIS3L, CCDC137, PRADC1, DACH1, TMEM37, COX16, COL27A1, BUD23, FAM107B, NDUFA11, TMEM183A, BSG, CENPB, SMARCA4, RNH1, TMEM179B, RPS11, CREM, SBNO1, TPM1, CRYBA2, GATAD1, DIDO1, HLA-C, ARHGEF9, CCDC85B, SYNE2, B2M, RAB5A, GINM1, TM4SF4, DDX50, CLU, RPL22L1, SPINK1, SHTN1, CFDP1, PPY, PPP4C, SEC14L1, RPL18A, B9D1, DST, MTHFD2, NMRK1, CFC1, MT-ND4, HEXA, CPD, ARID4B, MYH10, HDDC2, NUBP2, GPX4, MGMT, INSM1, SNAPC1, NARS1, MAGED1, MSN, RPS14, PRPS1, HEATR5B, RETREG2, SHOC2, RO60, CDC5L, CLIC1, LRRFIP2, ARLN, ZNF462, ZNF91, EML4, CALCOCO2, RHEB, LAMTOR1, TNRC6B, ESF1, EIF2A, IK, RABL6, ADD1, NACA, OSGEP, CNKSR3, PSMA4, BPTF, PCSK1N, TSLIG3A, ABHD12, ZFAND6, RPL27A, PEG10, DIS3, PLXNA2, GNL3, SPP1, SERPINB1, ENAH, DRAP1, UBE2K

Column: jciinsight-6-141851-s210.xlsx-Beta4-Unnamed_0
Caption: Supplemental Table 2
Genes (365): SMC5, COL27A1, MAN1A1, SET, DNAJC12, EIF2S1, CRMP1, LMAN2, ACTN1, PRRC2B, SEC22B, DLG1, ACTN4, CHD3, MGST3, CELF3, METAP2, CTNNB1, FAM13B, APOO, CDC42BPB, ATP6V0E1, ZC3H11A, QPCT, TASOR, PRP4K, BLOC1S2, MRPS15, ROCK2, ASAP1, MT-CO2, PQBP1, ULK1, CAPZB, MIF, FAM167A, DNMT1, CEP126, XPC, DLK1, LAMTOR1, SMARCA2, PPP1CA, UBE2J1, SEC11C, IQSEC1, PDIA6, ARFGEF3, SRP9, STK33, NDUFA12, NIT2, TNRC6B, ARPC2, B2M, ELOC, ZNF91, NBPF1, PRDX3, GTF3C6, BCLAF1, VEGFB, ERLN, SDCBP, ATP6V1E1, TARDBP, TP53BP1, LTAP1, PSMC4, PRRC2C, ZNF638, FNBP4, H2AZ2, GIPR, PTOV1, CLPTM1L, DST, ZKSCAN1, KIDINS220, DNAJB9, RHOBTB3, SH3TC1, NDUFAF3, MT-CYB, BPTF, KSR2, FUCA2, UCHL1, RPS27, N4BP2, RPL23A, UNC13A, DENND4A, CCDC88C, CDC42BPA, WNK1, OST4, SLIRP, RPS29, IAPP, CNBP, CYB5A, AKAP11, PSMC2, SNRPD2, OSTC, CFL1, CLN5, CDK2AP2, ROBO1, RUFY3, CAMSAP2, SGSM2, ERC1, PCLO, TXNIP, UBE2D4, CREM, RBM47, RAD50, BAZ2A, CCNI, NEBL, ASAH1, ARVCF, ZMAT2, SRCAP, GNL2, ORAI2, DYRK1A, CCDC28A, CLTC, BUB3, TMEM70, SEC31B, CPEB4, ZBTB38, MRPL23, VPS29, GOLGB1, MRPL51, UNC13B, OCIAD2, RPL22, NPC2, BBX, SSBP4, PPM1L, PBRM1, OAZ1, PDZD11, BEX3, PKIB, RTRAF, DHRS7, GSN, PPY, KIF5B, RAB1A, ACLY, WNT4, AKAP9, NPHP3, PCDH17, MRPL55, UPF2, BHLHE40, CAMK2B, CAST, EAPP, MRPL48, CBX6, REV1, RBM5, ZZEF1, PTPRN, FTL, MYO3A, NAA50, ATP5MC3, TPR, SRI, CAMK2N1, CDC34, ROCK1, ANKRD36, CHD4, PNN, TMEM181, SAFB2, SLC7A2, REV3L, PLEKHM2, ANXA7, EIF1, SF3B6, ZC3H13, ELAVL4, TMEM259, NRCAM, AGO3, SELENOT, RASGRF1, DYNC1H1, C2CD4A, AOPEP, IGF1R, CMIP, TPP2, ODC1, SEC61B, FRA10AC1, CADPS, SST, CYSTM1, MFSD6, UBR5, IGFBP7, TNRC6A, DSP, CD63, KLHL42, EIF4EBP1, NIPBL, MPHOSPH8, RIMS2, RACK1, KMT2C, IFT20, NOP10, DHX9, HEBP2, MIDN, UBB, ANKRD36C, LAMTOR3, SORBS2, NDUFA3, SMDT1, NKTR, KMT2A, LAMTOR2, UNC50, HUWE1, COX8A, HSF4, FAM114A1, RABL6, TAOK1, TMA7, DBI, FTH1, ATP5PB, MT-CO1, SNRNP70, DDOST, KLF10, HEXB, NSMF, TTC17, MAP1B, CERK, SHISAL2B, GCG, SCAF11, RBP4, SPP1, SLC18A2, UNC80, ME1, CNIH2, PTS, NLRP1, FURIN, TMEM9B, PEPD, ASH1L, NEURL1, TPD52, TRIM2, PHF21A, UQCR10, SNX3, MT-ND3, EMC4, INTU, LPIN1, PBLD, TP53I13, TTC14, SORL1, RRBP1, SMC1A, RPL15, BOD1L1, SKP1, FYRD1, ZNF518A, PARK7, ATP1A1, ANKRD11, MT-ND4L, SMARCA1, MAP2, EIF3A, CIROZ, PLCH2, TACC2, BAIAP3, MAFA, TMEM258, MAP9, MTCH1, RGS16, RNF216, EFNA5, RBCK1, ATP6V1D, C2CD4B, BAZ1B, PRUNE2, RPL41, PIN4, LAPTM4A, MT-ND4, GOLGA4, TSG101, ANKRD26, PRDX4, ARID4A, EPRS1, CFC1, PRDM2, TTC1, TMCO1, APOL6, EIF3K, CHD9, PIK3C2A, ATP2A3, ACTR2, C12orf75, EMC2, CTR9, SYNE2, EMC6, REG1A, UTRN, TCEAL4, SRRM2, MAPK1, VPS13A, PSMA5, DHRS2, CCDC186, PHC2, UBN2, CCNL2, KCTD6, STAT3, VPS13C, ATP6V1G1, MORF4L1, FKBP3, TMEM59

Column: jciinsight-6-141851-s210.xlsx-Beta5-Unnamed_0
Caption: Supplemental Table 2
Genes (1291): SSBP4, EXOSC9, SKP1, C1orf122, INO80, ACTR3, STMN2, THEM4, MT-ND3, MTIF3, YTHDF2, GTF3C3, EPB41, KAT6B, CD63, MRPL54, CDC25B, CHGB, ZNF320, SERINC3, DCP1A, MTFR1L, LARS1, ALCAM, MAP1LC3B, TPM3, NDUFA10, TMBIM6, GLYR1, DUSP3, PARM1, OGFOD3, NOL11, PSEN2, LARP1B, LTBP3, SMARCE1, TNKS2, ACAP3, LASP1, ECH1, GRAMD1A, PCDH17, RSPRY1, UBA52, WTAP, PPP1R9A, MEIS3, CADPS, ITGAV, JMJD6, U2AF1, RPS27A, CBX6, DHX15, EML4, RYBP, PLK2, PHACTR2, DLG2, TTR, COMTD1, TMEM9B, TTC8, AFF4, TSC2, USO1, C9orf78, CEP57, STAG2, NDUFV3, GNB1, RBM48, DHRS2, NEFM, PSMA4, ECEL1, RETREG1, REXO4, NSUN5, MAP1LC3A, KLHL42, KHDRBS1, P4HTM, AK3, CSNK1E, LAMA5, TNIK, SPATA13, SIK2, CASP8AP2, VPS11, RER1, UBE2G2, MT-CO3, TMCO1, PRKCSH, PSMB2, ZNF207, RAB10, PFN2, KPNA2, SOX6, NDUFAF7, ASPSCR1, PGK1, DDX41, INTU, TBCB, RPL10A, SCAPER, GSTK1, GOLM2, SMAD5, ST3GAL5, ADGRG1, RPL18, MBTPS1, APLP2, PDK4, PGRMC2, GPX3, PITPNM1, PPY, FMR1, TNS3, RAF1, FBXL5, KLF6, CAPN2, VPS13C, PKM, PCMTD1, CARS1, TP53I13, TMEM41B, DHX29, XRCC5, PCNT, OCIAD2, RPLP2, DGKZ, ATP2B1, LCMT1, SRPRA, RASSF5, APLP1, USP8, RIC8A, LRRC1, FOXP1, HNRNPH3, DDX3X, PYROXD1, ARHGAP21, CHM, C12orf57, FBXO7, EIF4E2, PIBF1, SDHA, TENT5C, NRP1, RALGDS, PER3, DRAP1, XPO1, LAMP1, GOLGA4, RPL23, BTBD3, ERP44, TATDN3, MDC1, RAB2A, C8orf33, IARS1, CCT3, SLC39A7, PEX6, DNM1, CCT4, CEP350, LRP11, VPS54, TNS2, KRT18, RPL30, WHRN, ICA1L, DSG2, RNPC3, SGSM1, COPB2, SLU7, IGF1R, DNAJC24, PPFIA3, CNGA3, CUTA, POLR2K, TMEM184B, MFSD12, SRP14, GLT8D1, MT-ATP6, MYEF2, IMPACT, RSBN1L, MAPRE1, FNDC3B, HEATR5B, MAP1B, PAM, CYFIP1, HEXB, SLC39A10, WDR11, BZW1, NKTR, GC, GIGYF2, CD164, BMP5, ASAH1, VIRMA, SQSTM1, RGL3, HDGFL3, MT-ND4, SLAIN2, PUM1, MTMR9, KRT10, CBX3, PSMB1, PREB, MAFA, TPM4, SPIDR, IRF3, ORC2, LMAN2, ITFG1, DDI2, NEK1, RBM6, CCDC66, VCP, MAPRE3, VPS53, ZNF791, EVL, RBM47, KMT5B, RTN4, ASPH, PTBP1, SREBF2, RNF170, BMPR2, ZMYND8, PLEKHB2, SLC30A9, VPS9D1, PLAGL1, ASXL1, TDG, APMAP, DGCR8, SLC44A1, RPS29, AFTPH, RFK, NHERF1, AP2B1, RPL17, STIP1, DNAJC2, ALDH1A1, PATJ, SPIN1, NUDT21, PPP4R3A, SLC25A16, PPIL4, SNRNP200, KCNK17, RBBP7, PDCD11, SQLE, DCTN3, RALGAPB, HDLBP, PARP14, BCKDK, RNF11, USP48, RPS5, CFAP97, SRP54, IWS1, SEC61A1, KDM5D, NCBP3, HYCC2, DIP2C, SLC25A34, PRRC2B, PLSCR1, COA3, PNRC1, SLC4A8, BLTP1, YPEL2, ATXN10, FMN1, IAPP, TERF1, NT5DC2, ARID1B, GNA11, ATP6V1B2, PLCE1, ACVR1C, ECHDC2, RAB15, DNAJB11, PDX1, AIG1, ELAVL1, MARCKS, RAI14, RAB7A, MSN, ARMC5, PSMB6, PODXL2, RABGAP1L, DDOST, POLR2B, ALDOA, CDK11A, MYDGF, EIF2S2, ACTB, SYAP1, APPBP2, EMC10, ACSL3, CRCP, TARBP1, WARS1, PYCR2, FBXO3, ELL2, PAPPA2, SPSB3, ZMYND11, AATF, ARHGEF10L, TMEM205, VDAC3, MARK3, NOL4, SGMS2, PFDN5, TPR, KDM1A, GAPVD1, PSME2, FBXO21, PTPN12, DYNC2LI1, MAP1A, ECE1, MRI1, RAB5A, FNIP2, CBX1, HDAC2, ATE1, RPL13, TTLL7, FAM193B, ZMYM4, SNAP25, SIL1, SERPINA1, TMEM50B, SND1, SRSF1, CCT7, MZT2B, ATP2A3, OTUD7B, EEIG1, ATP5F1A, YWHAH, STXBP3, MT-ND5, TRIM33, FBXW5, DDX24, TMEM208, ZNF335, PTBP3, RIOK3, RASSF7, DARS1, CNP, ARHGEF7, PLXND1, CHST9, PDPK1, SSU72, NDUFA11, SDF2L1, ATG2A, UFD1, VEGFB, WBP4, EHBP1, GMPPA, PTK2, NALCN, FGFR1, BAZ2A, SPATA20, CLCN3, BLOC1S1, CCDC25, MAN1B1, HADH, DHX38, MYO1C, EIF3J, MRFAP1, PILRB, SNRPG, UNC79, RPL11, TMEM43, PAK3, MFN2, GABARAPL2, XBP1, WASF2, USP47, RTCB, VLDLR, GOLGA7B, BKGD, MT-CYB, EIF4G3, STT3B, STAT3, TAF15, BTG2, NECTIN2, NUP133, RPL26, CIRBP, ERBIN, SELENOW, KANSL3, CLASP2, NPC2, PSMB7, MAGEF1, SCD5, MPV17, KMT2C, SPEN, PHTF2, EPS15, TGS1, MGST3, SCAMP1, STAT1, BLTP2, HNRNPUL1, CLIC1, COA1, DUSP26, PPHLN1, RANBP2, MT-ND4L, GPATCH2L, PSMA5, P3H4, CDK5RAP3, ACOX1, COMMD3, REXO2, SYN1, SENP5, OBSL1, AIFM1, CARNMT1, MAN1A1, GIPR, ARMCX3, GCG, MZT2A, ELOB, CRYZ, OGA, FHIP2B, MED23, ELP2, EPHX1, ZNF518A, SMC5, PRUNE2, TNS1, STXBP5L, JADE1, HIVEP2, SEC62, ZC3H11A, NDUFV1, CD99, DDX17, ZCCHC14, TUT4, BNIP3L, SLC25A5, TCEAL9, NUCB2, CUL4A, TRIM46, RPL10, RPS4Y1, VMP1, COG2, PRPF6, ARHGEF9, SP1, ZSCAN30, SERF2, MT-ND2, CWC15, PRPF40B, AKR1A1, EDN3, GPAA1, CLTA, EI24, HSF4, MAPK10, MAP3K9, MLST8, HSD17B7, EMC3, PDCD6IP, EMC4, CDH22, RAB1B, TDP2, YAF2, ZNHIT1, HES1, PCNX2, DNAJC12, ZNF721, MAP4K4, VAMP3, STUB1, RETREG3, NME3, FTSJ3, KLHL8, SOS2, CKAP5, KIAA1958, PCYOX1, HPN, EIF1AX, IRF2, NAGK, CCDC57, OGDH, C6orf62, RPS11, RPS13, PCID2, EIF3A, PSMD12, TXNDC11, SETD6, CD81, SYVN1, FEZ2, ZNF706, HINT2, PCSK7, BLOC1S6, DFFA, NOL3, CYSTM1, INPP5F, RPL13A, ENO2, PARP1, APPL2, KHSRP, KRCC1, SEC23B, CMAS, PPP4R2, RETREG2, PCMTD2, ELOVL5, ERAP1, ENOSF1, ATP5MC2, GMCL1, SON, ATP5PB, AK9, PDHB, B3GAT3, CPT2, KDM5B, UBE2L3, ARFIP1, TAF1D, NDUFS1, PMM1, FOXO1, MICAL1, CEP126, CIBAR1, PPL, PSME4, KRAS, UNC45A, CHN1, COG1, PDIA6, GNG2, COX7C, EHBP1L1, FMC1-LUC7L2, TRA2B, RPL41, TMSB4X, MOB1B, MDH1, CYLD, ZNF827, TBC1D9B, ST3GAL6, MYCBP2, GEM, CTBP1, MAT2A, RBM3, GPS1, MT-ND1, CAMK2G, TSC22D3, CLIP1, RXRA, CPSF1, ATP13A3, NBN, VAMP2, AP3B1, TUFM, ATP5MC1, EXOC5, NR2F6, WBP2, NDRG4, NISCH, CFAP91, IK, TOMM70, UBXN1, DENR, CXXC5, APOL2, RABEP1, SDC2, PABPN1, MAPKBP1, BCAM, CAPZB, PURB, MLEC, CELSR3, TALDO1, DST, EIF2A, FKBP15, KIAA0586, CHMP4A, PLEKHA5, RIOX2, POLR2L, HNRNPU, DDHD2, HMGN5, FBXO31, ZNF652, CCDC112, PCDH7, CFC1, UTRN, SRSF7, RBBP8, ENTPD4, CACNA1C, GPATCH8, HSPD1, BCAP31, DCTN2, ACTG1, SFT2D2, RBBP4, CWC22, ST13, VPS51, SCG3, RPL3, SMIM7, PCSK1, TBC1D8B, MEGF8, MAP4, PCLO, RUNX1T1, ZNF10, PRPF40A, ZEB1, BEX2, DYNC2I2, TAF10, TUT7, LDB1, GRN, DMTF1, METTL5, ANKRD36, PTEN, ZNF146, RAB27A, TUBA1A, MAN2C1, TIPARP, KREMEN1, ATP5ME, ZC3H13, MYH9, ABCD4, RPS19BP1, RBM39, VPS13B, ZNF609, WDR26, SOD1, SERPINB1, ARHGEF12, LIMS1, CCSER2, TPP1, REEP5, COPB1, N4BP2, SLC26A11, DNAJB9, PTPRA, A1CF, FAHD1, POU2F1, ZBTB41, GCH1, SLC35G2, RUNDC1, RHOA, DDRGK1, RPL37, TFCP2L1, MT-ATP8, ILF3, PI4KA, LRRC42, COPS7A, RABGGTB, PPP2R1B, MLX, MADD, G3BP1, SCIN, MLXIPL, NEDD8, JUP, RPS16, SRSF4, AKT2, PAICS, ACTN1, ARFGEF2, EGR1, TSNAX, PRG4, FNBP4, JUNB, RPSA, DAPK1, ATP5MC3, LRP5, CRELD1, MAPK8IP1, GLG1, IBTK, NUP98, ZNRD2, SMARCC2, BIRC6, TMED2, UBE4A, MRPL24, SYNGAP1, NAA16, RABAC1, RAP1GAP2, TMEM176B, NUAK1, IER3, HLA-C, RPL36, PNMA2, XPC, DSTYK, OTULINL, FKBP5, TPRA1, SPP1, ZCRB1, MARVELD2, SYF2, MTREX, ZNF91, ARRDC2, DNAJC10, STK16, MAP9, PGM3, PSMD13, SYNGR2, SSRP1, CCS, C14orf132, DAZAP1, HMGN3, PARN, ANXA11, STAU1, EFHC1, RPL12, SST, PLP2, COL27A1, PPP1R21, ARPC4, ZNF326, CTSA, PNKD, MPRIP, RBAK, CIB1, PPP4C, EMB, GSTA4, CBR1, TUBB, PBDC1, CNBP, C6orf89, NCOA6, ADD1, PDE8A, SRP9, CSNK1D, TRAPPC4, PITPNC1, NAV2, ZNFX1, UBE2K, RAB11A, IPO9, MTSS1, PEPD, SART3, PSMB5, EMC1, PTPRM, FARP2, KLHL9, SLC2A13, TBC1D9, MGAT4A, CAMTA1, WFS1, DHX36, CIAO1, IGSF1, ATP5MK, UBE2Q2, EDRF1, ASPHD1, SGIP1, NEURL1, CTNNB1, CES2, SMIM26, RNF216, UFM1, FUCA1, AZI2, SNRPB2, TMEM9, FNDC3A, HMGN2, PAFAH1B2, EIF3L, MAGT1, NDFIP1, SORT1, CCDC47, TOB1, SF3B1, SIPA1L2, HDAC7, RHPN1, COX7B, AFDN, NUCKS1, MPHOSPH10, RPL15, CLDND1, GNL1, HIPK2, IGFBP5, ZNF24, PLA2G12A, AFG3L2, IMPDH2, PSMD14, SCAMP5, ZDBF2, YY1, XPA, MLF2, GTF2IRD2, DZIP1, GGA1, PSMC3, ATF2, EEF2, RAB14, LMO2, DCAF10, IRAK1BP1, CPLANE1, ARL1, ATOSA, PFN1, EXOC3, ANKIB1, SLC18A2, PNPLA6, EXOC7, FIS1, SUZ12, NDUFA3, FAM228B, TNFRSF11A, STXBP5, DBNL, SLC4A10, GANAB, SNX29, CCDC174, BCR, SNX13, CAPS, TTC14, YKT6, ZZZ3, VARS1, MDH2, MAST4, UBR1, IQSEC1, CANX, CHD2, MIF, GALNT2, TFAM, SESN3, CAMK2N1, ACBD3, PARP6, PCSK1N, INHBA, SYNJ2BP, NDUFAF6, CHMP2B, SAMD11, MAN1A2, DNAJC13, PDCL3, MIB1, SNAPC4, RNF130, CAMTA2, MDN1, KRTCAP3, UNC13A, TOM1L1, NRCAM, PRKDC, MRPL52, SNRPN, TIAM1, HADHA, CCNI, LENG8, LSM6, CPSF7, ARLN, COIL, SBDS, CLU, PSME3IP1, HSPA5, MCMBP, EZR, MT-CO1, PGM1, CELF4, MYO1B, SLC7A5, ATP6V1H, UBA6, ABCA2, RNMT, HAGH, SERPINB6, RNF157, DYNLL2, TMA7, ATP6V0B, TMEM160, MBD6, REX1BD, ATAD3B, NPC1, DIDO1, ODF2L, CACNA2D1, BHLHE41, CLN5, TSGA10, CRIP2, USF3, LMNA, TSN, TRIM38, ETF1, NR4A1, RALBP1, YY1AP1, D2HGDH, FNBP1L, CWF19L2, AOPEP, AKAP8, NUDT9, RIOK1, REV3L, FRG1, MDM2, EVI5, PHC2, SOAT1, ADNP, ARHGAP5, G6PC2, PTPRN2, PPP4R3B, TRA2A, TCEAL4, ECPAS, REG1A, RBCK1, LSM14A, GPATCH2, PIK3CA, SYNE1, DNAJC1, PMVK, GTF2I, DAAM1, PARVB, HNRNPA1, SULF2, RPS27, HYOU1, KDSR, ZNF593, KDELR2, PRPF39, HIP1R, EIF2AK2, KAT2A, SLC71A1, PARP4, ESYT1, ERRFI1, SLC3A2, RBP1, HIF1A, MAPK1, DCAF13, LRRFIP2, CYFIP2, FMN2, SLC5A4, ATP5F1E, SOCS2, PCSK2, PHC3, RGN, MZF1, ARHGAP1, SNRNP70, PXK, ENDOD1, RABL6, MT-CO2, CMTR2, UPF3A, CREBZF, JMY, PTPN23, PRDM2, NPDC1, ZCCHC8, FAM3C, REV1, SRRT, SEL1L, PRPF3, GPRIN3, KLC1, SELENOH, NUCB1, NPM2, CLINT1, SNRPD3, SET, UBE3C, SLC25A3, FLNB, RAPH1, ATAD1, ANXA7, ELMO3, KCNH2, DCBLD1, FBXO25, UPF2, VPS29, LRPPRC, ACAD9, TXLNG, TMF1, FAM32A, RRAGB, HPS1, COBL, TM2D3, ETFB, BAG6, SERBP1, CCND2, DNM1L, TCF4, ELP1, ERP29, CHID1, ATP5F1B, GOSR1, COL1A1, CACNA1H, RPL28, B2M, SRSF3, ARPC3, SAFB2, NPHP1, LYST, UTP14C, CIRSR, PURA, METTL17, FXR1, NCOR1, S100A6, HLA-B, CHLSN, NOP53, JUND, SPINK1, ETV1, ABCC8, RARS1, CLSTN3, GNS, HERC4, WASL, TMEM123, MYO6, SMU1, UBE2Q1, KNDC1, ZNF33B, RPS2, ZNF22, LDLRAP1, STK25, PRPF8, NBEA, ARID4A, SPOP, PRNP, PGBD5, SEC22B, RERE, GTF2F1, FAP, SYNCRIP, MYT1L, BBS2, PTPN11, SNRPF, CDC37, PALS1, CCDC88C, PSMD3, HMGN1, ALDH16A1, ISL1, VGF, NUP58, KPNA5, UQCRB, LSS, PRR14, TAOK3, RASD1, TPT1, NDUFAF8, EXOC4, SRSF9, SLC6A4, MEF2A, CHKA, UCHL3, TMEM60, MACF1, SAP18, PITPNB, ANKRD12, DYNLRB1, SEC31B, RPS3A, RCOR3, SUPT16H, MTSS2, C12orf75, SERPINE2, DLK1, NHP2, SSB, PANK2
